Paper: PMC5712347
Source: Rummagene, which extracts columns of genes from supplementary tables. Genes are given as human symbols even where the study used another organism, and not in the table's order.

Column: fneur-08-00635.nxml--Level_of_injury
Caption: Outpatients with a chronic (time since injury >**1**)  Clinical characteristics of participants with incomplete spinal cord injuryC7C5T4T9T12C4L3
Genes (5): C4A C5 C7 CD4 CD6
